Gene lists read by software from the paper's tables and supplementary files (Rummagene). Names were converted to human gene symbols, whatever the organism studied; row order is not kept.

Genes (2191): DYRK1A ZMYM3 GPR171 CYB5D2 MYL4 ARID4A HPS4 TBCK NBPF10 ZNF81 PPP1R11 ZNF789 SAFB2 ZNF138 SUFU PURB PARP8 KIDINS220 CACNB4 PAX9 KHK TMPO LONRF3 CCM2 GSTO2 P2RY14 MAN2A1 RCOR1 PRMT7 HOXC6 SNED1 KLHDC1 RPAP3 CHAC2 SERTAD3 ACYP1 FER EPPK1 FECH MTF1 ACTR3C CXCL12 PDS5B SNAP29 ERGIC1 NUP43 DHTKD1 ZNF22 SAP30BP EXOSC2 ARFGEF1 IFT20 HNRNPUL1 RBM25 WDR18 RAPGEFL1 ZNF513 GSPT1 PROS1 TMEM106A CHD4 SH3PXD2B ZNF814 ALKBH4 TAOK2 PRCC TAF2 EHMT1 RIN3 MTR SOST GTF2IRD2 GPR35 JAM2 ZNF576 CTTNBP2 MFSD6L THOC6 ACLY C12orf43 IKZF4 ACADS E2F5 SAMD13 SRFBP1 COMMD2 MAP3K14 TBC1D30 POF1B IL2RA KRABD3 BCAT2 ERC1 CD93 ZFX IMPACT NPR2 SLC22A17 C21orf58 USP18 MED23 ZBTB2 PDE1B MPHOSPH9 JPH1 TTC23 ACER3 CORO6 ZNF776 MECOM LIMD2 IRAK2 ABI2 BCL10 PLLP MRS2 QTMAN SSTR1 PIGM APOL4 CEP78 ERP29 ZNF764 HEATR6 CNP SASS6 ZNF460 COIL EBAG9 NAPA KIN HOXD10 MPP7 COQ3 TRIM36 TNRC18 NSF PSMD5 DMRTA1 KCTD9 DIP2B ABL2 RNPC3 SPTLC2 TRUB1 ZNF23 ZNF689 PAQR6 SNAP23 PPP2CA TMEM117 PRTN3 LCMT2 ZXDA NR4A2 TM7SF3 SYNRG FBXO4 NFATC2IP ZNRF1 MSRB2 IL21R LEAP2 SUV39H1 BRWD1 ZNF280B FANCM MTMR9 TNXB SRI RSPH1 CCDC66 TBX19 TCERG1 RRAS2 KDM6B SNRNP35 NBPF1 TFR2 HUWE1 S100B MFSD2A TLR4 NSFL1C RPS6KB1 NEK2 REPS2 CCDC57 FOXL1 LACTB UBXN2B KPTN FAM47E INPPL1 SNX10 TMSB15B SLC6A14 RTKN2 PHF20L1 CYP2C19 RIN2 ATF7IP2 SLC35F5 NBEAL1 PAX4 ACYP2 INSL3 ARSK RALGPS2 SMYD5 SLC1A4 WDR89 TSKS OASL CEP55 LAMP3 TSC22D2 VPS13B PCSK6 DGCR8 SH3BGR NUDCD1 TTC38 ECT2 NRF1 PPP3R1 NIPAL2 SV2A TTF2 SAXO6 ZNF558 RAD1 ZNF333 CLDN9 G2E3 SUDS3 KRT78 ESF1 RASD2 CALCRL BTN3A2 ZNF565 NUDT10 VLDLR COMMD7 SELL RTP4 IVNS1ABP DPEP3 KBTBD4 CDKL3 ZSWIM5 OSM CALY MAML3 FOXA3 FAM120C IKZF2 CPSF4 GRB7 KLRG1 FGD4 C1orf115 RUFY2 PHAX ARMC7 SLC25A23 ZNF28 CREB3 PHF14 P2RY1 TAT ABCC8 EIF5 FIBCD1 CAPN9 OTUB2 PHF12 APBB2 ANPEP SPATA6 SPAST SPAG9 TSPAN33 KRR1 YWHAE COMMD3 PPIL6 ATG7 DLL1 RADIL SLC16A2 NEURL4 SNX14 PAK2 ANXA1 IL6 AVL9 INSIG2 C7orf25 TARBP1 KCNN2 HTR3C ZNF575 DTWD2 MLN NT5E RBM12B OXR1 ZBTB7C AP2B1 C6orf163 TMEM86A DIRAS1 NUP37 AGGF1 RPS6KC1 DNAJC22 XRN1 IL18R1 GOLGA6L6 C4BPB GSTM4 FKTN AGBL3 VPS45 GPR25 POLR3B RRP7A ALDH7A1 RAB3GAP1 FBXO6 SNAP25 CALML3 MISO1 PLD6 SYNE1 C1orf21 DNAL1 PSMD10 CENPH PIGU PRKAR2B KIAA1328 CBLN4 MAML2 ZSCAN29 ETV7 NAPSA CD58 ATF2 ATG10 NEDD4L SPTLC3 RSBN1L KRT6B RECQL5 CLCN6 ZNF232 MFN1 FBXO24 SYNPO2 CXADR RAB4B XPNPEP3 LZTFL1 PRKCE RBM26 ERF WDR44 TMED6 SRD5A3 TRPM5 PSTK CSAD PON3 COPS2 CUX2 ZNF18 COL20A1 GCHFR ABCC5 ARFIP1 SAMD4A ZNF227 CACNB3 MUC2 WDR20 ADAM21 ATP2A2 ALKBH1 SKIL RANBP6 SETBP1 FBXO10 IRF1 PCSK7 HEXIM2 ZNF215 DDX60L LETM1 KRT85 JMJD1C ZNF257 GPRC5B DICER1 PRKAR1B DEGS2 TUBGCP2 RNFT2 PRR15 SLC1A3 THRAP3 ZNF836 TMIGD2 RAPGEF6 BMPR2 MED29 KLHL18 MAPK9 CDKN2AIP FAR2 GPR15 KIF20A DEDD2 GABRG2 RTTN PATL2 ZNF519 DNHD1 CATSPER3 C6orf120 MRPL46 CDKN3 NRIP1 FUT5 CUL2 HEMK2 STK31 ZDHHC14 NPHP1 SRRD HPSE UBE2Q1 ZNF749 SETDB2 SP2 SEC24B RTKN AARS2 CCDC61 PNMT NGEF PRKAR2A RNLS RPGRIP1L MRGPRF VSIG10L SIAH1 JARID2 SLC25A45 CAMK2D CD59 PACRGL GAK USPL1 TFEC PILRA TSEN15 SH2B3 GGTLC2 ANKRD49 ERBB4 CRK BARD1 KLF2 SHISA7 CNST PPP2R1A CDK5R1 TCEANC FHL2 RHPN2 INTS3 ASPHD2 SMYD4 ZBED1 CTH RCSD1 EARS2 TMEM67 PKIG MRRF SNX25 C10orf95 TBC1D12 NSD1 LRRIQ3 ZNF180 ALDH6A1 CFL2 MASTL FAM168B CCDC69 RPP30 CWC22 UBE2V2 ZFYVE9 IGFBP4 ANO7 FRS2 VAV1 GDAP1 IGFALS GCNT1 ADCK1 STAC3 TSHB PSMD9 RRM2 TLR3 FZD6 KDM4A APOL6 VMO1 ZNRF2 OSBPL11 RBMS2 ZEB2 RAP1GDS1 USP14 NEK1 INTS2 SLC20A2 MBLAC1 FAM111A ZNF449 PFKFB2 HPS1 BBS7 EEPD1 CYP2C9 ETS1 SCN9A WSB2 ZCCHC2 ARMC8 SNX12 SLC35D1 CYP1A1 FUT8 THOC2 ARHGAP5 RILP LYRM1 XK SERINC5 EXOC1 RNF14 SHQ1 AP3B1 LIPI USP43 ALDH1L1 UBR5 ZNF581 DGKA HHLA2 SSH2 GPR180 DBP TMEM65 ITGAX TMEM209 ANKRD26 CD3E BTBD10 PRKAG1 FBXO33 SSX2IP JMJD7 ZNF267 LRRC66 RRN3 THAP9 GPR50 SPRED1 ZNF155 IFT38 HSPB1 TACO1 SYNJ1 CROT HOOK1 GRIN2D ZBTB7B GMEB1 RAD51 TTF1 SLC16A4 ZCCHC18 ATAD2B APOOL NBN ME3 DONSON TRIAP1 GPATCH8 SEL1L TAAR5 PITPNM3 ZRANB3 CENPQ ARHGEF2 SLC39A1 TSPAN32 PAX3 NECAP1 PCYT1A MECR IFT74 EYA1 NLRP1 NUP62CL HBG1 EXD2 REEP6 PCBD2 HPGD PKD2L1 SMAD6 FRMD4A FANCL ZNF296 LYST CBX4 ZFP3 TCFL5 ZNF142 C6orf132 PNN TCTN3 ZBTB46 RAB40C RDH5 STXBP5 CCDC17 GGPS1 CRLF3 PMS2 RPP38 RANBP17 KLF4 SAMD9L ANKRD20A1 GALK1 ERMP1 GSDMB BCL2L12 FBXW8 PLIN2 AIM2 EGLN3 RFT1 STAR TMEM143 P2RY6 FLI1 ACAN CAV2 SCNN1D FKRP STIL C19orf12 MPP3 ACTR3B EXO1 TIAM1 EPS8L1 THBS1 DMWD FKBP5 ZNF711 FANK1 GCH1 GNG4 COPS7A PRPS1L1 IER5 FERMT3 PDE4D RNF111 DYNC2LI1 GORAB ANKLE2 SIRAL1 LRRC8E ZFR ENC1 PANK3 NUDCD3 MAN2A2 IPO7 ZNF600 PTBP2 KLC4 DSC3 DNAJC8 ENTPD4 C2orf69 XYLT1 ELOVL5 ZNF197 KCTD6 THAP6 ZNF682 SLC7A6 VIPR1 TLE3 ZNF527 CHST13 RCL1 GTSE1 DLGAP3 TBL1XR1 HAUS4 TBX21 CASP1 IFI44 ZNF461 CA9 PIK3R3 ELAC1 ZNF613 KLC2 PRPS1 EIF2AK1 TRAF4 XAF1 ZMYND19 LSS STK16 MYO10 TAF9B KCNRG EMID1 STX8 PES1 DNAJC13 HS3ST2 IFI27 SFRP1 QSOX1 SLC2A5 CTDSP2 RPS6KA2 THSD4 TACC3 ZNF641 FCHSD2 ADIPOR1 GOLGA1 PCDHB13 PANK2 TDRD6 AUTS2 NFYC SLC25A28 SLC6A18 DAG1 SACS ZNF778 SRPK3 DYRK1B ITGB3BP DYRK2 PNKD SEMA4A PACRG SLCO2A1 POLR3G SLC35D2 AGFG1 FMO4 GNG13 SCN5A RCE1 DUSP22 CIDEC INA CEP120 PPM1A R3HCC1 AP3S1 YTHDF1 SLC9A5 ZBTB39 DNAH11 F2R ZNF45 NPC1 SHANK2 OPA3 NLRX1 GLO1 ADRA1A NONO KIF14 SMARCC2 AHNAK2 FAM117B FMN1 SLC15A1 C5orf34 MED12 PEX12 FEM1C PIK3CA CLPX AHI1 STK38L SYTL4 ARAP2 ITGA1 REV1 EXOC4 BAALC CYLD PDE6G AAK1 PTPN9 ZNF354A CDKL5 TIGD2 TGM1 TRIM5 VTI1A CAPS2 ADAM32 PEX3 IRS1 SREBF1 ATP11C UGDH ZNF805 TAS2R14 CYP2S1 ERBB3 MED22 RPAP2 ARAP1 CEP70 CHM CNFN C1orf216 CHIC1 SAP30L HERC2 VSX1 GLMN PCGF5 GRIN2A ULK2 KIF27 HELLS ARL8B CTSG CPNE3 METTL8 HAGH RBM19 PRPF3 GZF1 INTS8 MAK16 BCL7A CHD6 CACNB2 SSR3 JMJD6 TTC22 RASGRP1 FAS ZNF160 SLFN11 FAM169A REC8 AKAP19 C1orf116 RAVER2 CTSC ADAM10 C11orf52 PHF11 ITGB2 XTBD1 SENP8 PALB2 CBR3 PEBP4 NUS1 C8G SIRT1 ATP11B SPATA13 ARL6 GNA13 NEK9 IDH3B LRRC41 NUCB1 MOGAT2 ULK1 UBXN8 RFX3 ZNF571 ZFP62 FOXK2 DCUN1D4 DSC2 FARS2 PDGFA ZNF813 ACP1 TAOK1 BRD4 BLNK REV3L MME MADD TMEM8B ATG5 PMS1 CLEC4A TMEM116 OCM2 ARHGEF9 C17orf75 WDHD1 RNF103 C2CD4A MKS1 FAM78B HSPA2 NSL1 COX6A2 POMT2 MEPCE KRT6A GYG2 ERICH1 APBA3 CCDC148 MAPK3 INO80C ADO CACNA1B RASL11A TTLL6 NAALADL2 PLXDC2 TCF7L2 CARD8 C16orf54 EGR4 TNFRSF11A GHRHR ERCC2 GSTZ1 ZNF182 GABRP L3MBTL3 MUC5AC CREBL2 ZIC4 SNX16 MGST2 ZNF385C TPSD1 AHSA1 LYRM2 DPP4 ACOT4 ZMAT1 C17orf100 RPL39L MTOR KHSRP PTPRJ TJP3 OBSCN LRRFIP1 LARP4 MNT CCNG2 SRRM3 CCR10 WHR1 GPR19 ZFYVE16 GFM2 LIN54 RNF145 CENPF ZNF84 UBE2B ADRA2A YPEL3 TADA2A ERCC4 ZNF484 PPM1M THADA RCOR3 MINK1 MBD5 ZNF425 BRD3 ACVR1B VMA21 SLC5A3 BTG2 ACVR1 GJB4 RUSC2 GLCE CPSF1 CHRNA1 HAUS2 NCALD ZFAND2B ASB7 IL2RB DAAM1 IMMP1L NR2C2AP PCGF1 KIT SRPK2 ARHGEF19 DDX60 INTU ABCF2 CDKN2C LAMA4 NEDD4 TRIM38 SON AMACR GJA9 ZNF564 WBP11 RCAN3 RIMKLA MYEOV CCDC43 ARMCX6 DCP2 SDS TPD52L1 WDR7 SPG11 ANKRD44 LRRC14 RASSF3 PDXDC1 KRT16 ACVR1C ITPK1 PYHIN1 ROR1 TMEM71 UBA6 GPATCH3 C3orf38 MAN1A2 TTC31 PIBF1 ST8SIA1 ZNF442 FGL2 ZNF562 CLMB MLH3 ATP13A1 GSR VPS37D TRNT1 SRGAP2 MADCAM1 ACAP2 GTF3C5 FETUB TXNDC17 UTP23 MAMSTR WDR19 C9orf72 LYSMD1 ARL13B WIPF1 ST6GALNAC4 ZNF653 NSMAF KDM2B MPV17L TMEM184C DMTF1 PPP4R1 PIP4K2C NIPSNAP3B CAPN13 IPMK SLC27A4 ABHD15 KPNA5 CREB3L4 RNASEH1 DSTYK RAB1B PRR12 BLOC1S1 METTL4 ZNF235 MSRB3 UQCRB ADAMTSL2 PGGT1B BCL2 GEMIN8 FRAS1 FSAF1 RBBP6 PGBD2 PDE6D DISP1 ERI3 S100PBP ADNP2 ERAL1 SLC39A6 PCSK5 RASGRP4 C22orf39 HS3ST3B1 NMNAT3 SOX9 TMEM26 SOS1 NRARP KCNJ2 CACYBP GPR137B TJAP1 STK17B CALCR CEP76 IDUA USP28 TNS1 G3BP1 BST2 HNF4G CSNK1G1 XCL1 TSLIG3B CCDC51 ANKRA2 INPP4A CATSPERB ASPNAT G6PC3 OCLN C2orf68 SLC30A9 DNAJC18 TRIM59 UNC13D NDST2 WIPF2 MICAL1 MKNK1 RYBP ZNF57 CCT6B TLR7 DHX35 GNPAT MYO18A CLEC2D TNNT1 PRMT6 G3BP2 HTATIP2 NMNAT1 FZR1 ZNF226 C12orf76 BIN2 SAMD9 HNRNPK DENND5B CLK2 TTLL5 MFAP3 MAPK1IP1L RNF148 ZNF253 ABI1 C1QTNF1 TCP10L KIF23 MFHAS1 APOL3 SIGLEC15 ARID1B ESCO1 ANAPC1 DEAF1 RNF24 MAP3K8 IGSF21 PPP1R2 FMNL3 CD40 PRDM4 SAAL1 CCDC80 CALML4 NEU3 SIK2 KLHDC10 LMTK3 ZNF596 LGALS9 ZNF283 DOCK9 ATG4A MORN4 THAP10 FAM114A1 VRK2 LRRN2 RPS6KL1 ARRDC2 OXNAD1 USP42 STAU2 LARP7 EIF2S1 ACTR6 MCOLN2 TRIM69 CLASP1 PYGO2 N4BP2 PGF UBAP2L CCNB3 ZNF75D EDN2 ESR1 CBY1 DCAF15 MINPP1 DUSP14 AKAP10 EMILIN3 NR1D1 JKAMP TMCC3 IGF2BP2 NTRK3 DRP2 TTC21A PPM1H ZNF740 MTPN IRAK1BP1 HLA-A BIRC6 FOXI1 ELF2 HIF3A GTPBP3 SLC25A37 CCDC91 DOCK10 TYW2 SLIT3 TRAF3IP2 MKNK2 KLHL20 ADAMTSL1 CYP1B1 INVS KCTD21 SLC16A14 DCLRE1B C2CD4B NFYA CAMTA1 ARC DAPP1 PICALM CISD1 PPIE ENOSF1 CLASP2 ZNF35 NXF3 ENSA ACY3 UBQLN4 TUBD1 LRRC34 PIPOX BTC CRYM GSK3A OR7C2 TMTC1 NF2 HAPLN1 MDFIC GOLGB1 AMMECR1 ZNF623 CHRD ATXN7 TBC1D9 LYG1 DTWD1 CCNC ANKDD1A TP53I11 SCYL2 CNTROB CSNK1A1 ETV3 PRRG1 FCRL1 CUL4B ITGA11 SOCS5 MAGED2 DENND3 MTBP KLHL8 WDR75 HDIP1 SALL3 PTGDR LMBR1L SF3A2 TOR1B BATF3 KLC1 DAO LRRC49 EPHA1 PTBP1 STAMBPL1 P2RX1 DCTN1 FMNL1 TNK1 FAM43B SESN2 VGLL4 FOSL2 HOXB6 SIGLEC8 IL15 AEN CCDC68 SLC30A6 DTX4 SUOX CASD1 SUMO1 ERI1 LRPPRC CENPK DDC NME6 TOPBP1 MYNN RNF169 CEP135 EPHB4 CTPS2 CRLS1 ZNF432 PLSCR2 STAT4 KIR2DL4 RNF115 ZNF586 FEM1A GFRA2 PPFIBP1 EPHA4 METTL14 RHOV ITGB8 TRAM1L1 MYBL1 TAS2R13 PTER KRT83 SCAMP1 ARMCX1 FAM171A1 TACR2 GRIA1 RSPH3 OTUD1 C3orf70 WIPI2 TM2D3 TSTD2 PRRC1 SF3B1 NHLRC2 SOSTDC1 TBP KDM1B EME2 CABLES1 TMEM182 CSRNP2 TAS2R10 ZFAT SNAPC5 GSTCD STRN3 CRY1 PTGR1 HERC6 CENPM CCDC112 EFCAB3 MAST3 GLCCI1 PDE4DIP BARX2 CNOT4 SMURF2 ZNF532 MBNL1 DHPS PVR HIGD1A BRCA1 PLEKHM1 TLX1 MDM4 APTX MAT2B GKAP1 TMEM170A FIZ1 DUSP5 ABHD12B ZNF223 CRKL UPF3B RAB11B ZNF423 VSTM2A USP31 PLEKHH1 KCTD5 DNAH12 ZNF784 SLC25A35 PDIA3 TATDN3 MTM1 THUMPD1 PRR22 CRCP ELK4 USF2 RAD54B MYD88 RTN4RL1 SNRK ZNF777 ZNF324B UTP14A MACC1 ZBTB42 PTPN4 ZNF546 PTK2 ZBTB11 ADAMTS17 SLC9A7 TRIM34 NBPF3 FGFR2 ACRBP FZD3 TSPAN7 DET1 RXRB PAN2 RNF41 ST3GAL5 LAT REEP4 MTHFD1L L2HGDH PIGX RAB36 RBM34 ARRDC3 PSMF1 WSCD2 SLCO4C1 ATF5 ZBTB45 CDC27 HSPA6 PKD2 PLEKHF1 OGFOD2 ZNF462 ZWILCH CORO1B AMIGO1 STOX2 TMSB4Y MTFMT LRRC3 PML PHF21A SETDB1 PTGR2 SGMS1 RAB9B RNF19B SUPT16H DNAJC19 DHDH EIF2AK3 C5orf22 HAUS8 NOX1 MED24 UBE2W PHF21B TESK2 INTS4 IPO9 DRD4 IGLON5 RPRML SH3BP5L WDR36 CPVL AFAP1L2 C9orf40 LYRM7 ZNF383 WASF1 POLR2I PHKA1 GPR158 EXTL2 MRPS30 FKBP1A ZKSCAN2 UBTF ZNF165 CDKAL1 AUP1 ATN1 CACNA1I ANKRD36B OR2B6 SVIP FANCB NOP14 SPNS3 RAB27B CLTCL1 ETV2 LENG8 OAS1 VNN1 SPTBN1 RAD17 JDP2 ADRB2 LRGUK TMEM200A ITGA3 ARL9 VAV2 MAP3K10 PAK6 KIF13A CRTC3 CASP10 RFX7 RASGRP2 MMP28 CCDC33 ZNF823 ABHD13 SCGB2A1 ARSJ STRA6 FAHD1 MAPK6 UPF2 LIMK1 LRRC31 RNMT TMTC3 SERPINB8 FERMT2 EFR3A UNC5CL CA5A MSL1 THNSL1 RDM1 TBC1D19 PAPOLA MED6 ENKUR IPO4 COL23A1 TSFM LPAR5 ANO1 ZBTB41 SLC10A7 ZHX1 RNF144B ALPP UNC13B AKAP5 GIPC2 PPP1R3E BCL2L14 THBS3 IFIT3 CENPI CA14 ABCC1 XRCC4 FAM193A DBT TAS2R43 DIP2A RIMBP2 GPR3 CLK4 SCAF1 BRMS1L PDE3B HEATR5A ULBP2 CALCOCO2 USP21 DCUN1D2 GAS2L1 CATSPERG SIRT4 EVI2A EZH2 ABT1 GPR135 LAG3 VPS13A KAT2B AHCTF1 SLC6A7 WDR53 CD5 PTPRK NOL9 ZNF236 TP53INP2 SLC25A29 GHDC GBP1 TUBGCP5 SEH1L UROS PTAR1 CSNK1E MTUS1 OSBPL1A PAPLN ZNF783 PPP1R14D ZNF436 NRP1 SLC41A2 BDKRB1 INO80D TNKS NR4A1 MTA3 SDC3 ZMYND10 GDF2 ZNF770 ISCA1 CDKL1 ABCG1 CBFA2T3 PIGB AGK WDR45 YTHDC2 F8 TAF7L ELN KCNJ14 ETAA1 SLC6A16 EFHB ACBD3 CRHR1 ACP2 KCNA3 NDFIP1 LCLAT1 ZNF644 FSTL4 VPREB3 STK3 FZD7 C12orf56 CCNO ICOS ZNF589 UHMK1 ZNF747 CAPN14 TEAD4 TTC3 OSCP1 RBM10 SPATA18 XPO4 UBLCP1 NHSL1 GEN1 GFRA3 CABP1 TIRAP SLC41A1 BUB1B PUS7L INO80B FGFR1OP2 JAK1 VPS33A PTN TFAM TRIM50 ADAR COQ6 CBFA2T2 GSTM2 RNF20 GCG TRAF6 ZC3H14 FGFR1 HBP1 PAK4 ASPM ZNF839 TNRC6A APOBEC1 KMO TRMT61A ZNF324 MRPL2 PIAS2 SGMS2 PCDH1 SERHL2 TPRG1L PLEKHG2 TRIM39 SCML1 MAP2K5 ABCA3 PHLPP1 GSTA4 MERTK KCNG3 PSME4 THOC1 NPAT EGR3 SLC16A6 TNMD FCF1 TADA1 CD244 KIR2DS4 POP5 RPS27 CCND2 OTUD3 TMEM222 ARHGAP11A ITGA10 SLC5A12 UNC119B IMMT XPC HES1 FBXL12 IL27RA NEK11 PNMA1 BLVRB EXOC5 ZFAND2A HEPH PGM2L1 ASXL1 LYPD5 ZNF787 SH3BP1 SEC31B PIAS1 ZNF239 BCL2L15 KRCC1 CTNNBIP1 ATR LIPT1 PHTF2 ASPRV1 GIMAP8 TMEM139 MTG1 PPP2R5B CENPL NPC1L1 ZNHIT2 ODAM CAPN3 GOSR2 LRIG3 CHRFAM7A CHERP DDX19A MBLAC2 C1orf53 GDPD3 VPS33B MED25 CYP3A4 IL40 DNAH10 MYOM2 BRCA2 CELA3A RAP2C KSR2 CENPE DMBT1 NHS KRTAP4-7 LRRC61 TIMELESS ZNF541 MAP7D3 POLR2F ZNF557 FAM81A PTPN11 DNM3 PEX13 ZNF407 CSNK1G3 WDR54 GPR183 HIF1A GABRQ ZNF511 CHRNA5 ZNF280C SERTAD2 CSTF2T WWP2 CDK2 KIF21A CSGALNACT2 GSDMD RTN3 NMI DCUN1D3 VCPIP1 KIF18A SP1 PSMA5 KITLG SYF2 ANKRD13C HDAC5 SLC25A20 CLDN14 TAF1A ZNF107 PIH1D1 ACVR2A SLC35A3 ADH4 SLC30A1 PDE6A SMARCA5 VRK3 OTOS OSR2 FHIT SLC39A2 TOPORS REM2 MLLT10 TRIM24 UACA MED1 PLCH2 AADAT XPO5 GRIN3A UEVLD MARVELD3 CHORDC1 CAMTA2 ACSL4 KRTAP3-3 HIVEP1 GTF3C3 CASP9 DDX6 ASAP3 MON2 CLCF1 CIAO1 LMX1B SLC35E1 LIN7B ADAMTS13 TAS2R19 C10orf88 FHOD1 FBXO16 ESCO2 SLC4A1 TUBA3C EIF2B5 PDE11A SCN8A IFT80 ZNF189 ARTN LSM11 MCM10 DNPEP PUS10 IFI35 EGLN2 ZNF416 SCML4 CHAF1A FUNDC1 ZSCAN5A AK1 ENPP2 LEMD3 ALDH3B1 PELI2 KATNAL2 LPCAT4 POLA1 EIF4E2 COXFA4L3 ZNF157 NKAPL ANO8 CXCL10 DCAF17 SHISA8 CCPG1 POU2F2 NFYB SRBD1 DCAF10 DCAF12 TMTC2 MYL5 SLC41A3 ZNF710 ZBTB8A MBNL3 ECHDC3 XCR1 NUDT12 PTP4A1 PLEKHA3 TBXA2R RNF213 TMEM201 PINX1 MREG OAZ3 PRKCSH POLD3 SOCS6 HIP1R WIPF3 HAUS5 GABPB2 STAT5A BRD7 MESP2 RNF167 GML KLHL26 UMOD ELAVL1 DKC1 NLRC5 TSR1 PNO1 PCMTD2 ZNF75A ZCRB1 RUFY1 CBLC ZNF16 FLT4 SENP3 CCDC146 ITGB1BP2 CSF2RB CD28 UBA3 RAPSN TMEM92 ZNF627 CLSTN3 DDX54 PACS2 GFOD2 RBM47 RNFT1 ACTA1 CDC42EP4 EVI5L GPR88 PALLD TMEM79 CHRNA10 MTAP ZNF397 LYPD3 CYP2C18 TMEM135 MICA ABHD3 SH3TC2 NDUFA10 NSUN7 BCORL1 SNX11 AP2A1 ZNF7 CCDC150 SETD3 MIOX PPP4R2 KLHL28 GPC6 ZNF688 NSUN6 USP46 TG GP6 ZNF250 PRPF38B COL27A1 LRRC40 ATXN7L1 MRAS C9orf85 NUDT3 SRF LTB4R CHD2 PIGA CC2D1B FRMD5 HCFC1 HIPK2 AKT1S1 NMD3 CXorf65 SMG7 TMX3 PPP5C SHKBP1 DLG1 ZNF428 MGA IL12RB1 SLC22A15 UBE2N GIT2 CLK1 PRDM10 AQP5 BTNL2 MMP19 LIMA1 CR2 KCNQ3 SYTL2 CAB39L CRYZL1 SLMAP IL1RAPL2 DRC10 HHIP PDS5A NR2C1 SNX15 HAVCR2 MLXIP CDKN2A ARHGEF3 IQCC ZNF101 POFUT2 ZNF584 ETHE1 NCAPG2 DPY19L1 LGMN METAP2 PTGER2 THAP3 AQR MYO1B USP38 SLC38A6 KRT80 USP6NL HPCA CD7 ITGA2 MIPEP COPS7B ZNF44 TCHP EXPH5 AP1AR PLXNB2 SMC2 CC2D1A EP400 CENPP TAF4B BRD9 MLLT1 PLEKHA7 PRDM16 STIM1 BAZ2A IFIH1 SNX29 RBM15 C1orf159 GLB1L YPEL2
Column: 41598_2025_94337_MOESM2_ESM.xlsx-Supplementary_Data1-pair1

Genes (2182): TCF7L1 DBNDD1 CCBE1 KCNJ8 LIN9 WDR47 CELSR1 PPP2R2D ME1 FCHO2 ECM2 SPHK2 FKBP10 ELOVL1 GNG2 CSNK2A2 TBX2 GAS2 ARIH1 RETNLB IL18RAP ADH1B LBP TNRC6B NDUFA10 SNCAIP LRRCC1 NOP14 POU3F1 C1QTNF1 TAF11 INSC LILRB1 WDFY3 AGRN SNX19 ZFHX3 RNF144B CYBRD1 B3GALNT2 TSNAX FLT3LG TNIP3 SYNJ2BP SMTN C8orf48 TXNL4B ZFP62 SMN1 SLC7A14 INTS12 BRD1 HOXB8 SRRT CWC22 TMEM184A PTN EPM2AIP1 ERBB2 CNTNAP5 RMND5A QRSL1 PGPEP1 RING1 PIGU LRRC3 PPARG RAB7B ZCCHC9 SETD7 ZNF26 BCL6 CCND3 CETP TMEM39B MGP TUT1 SERPINB8 KCNN3 PAMR1 SORBS2 PGAP2 NRAS HIGD1B WNK2 PAK2 ADAMTS10 PRKX KANK3 RIMBP2 ZDHHC8 DNPEP ZFP90 SMAD2 EXTL2 DYNC2H1 ARHGAP18 ZDHHC7 HBQ1 PAFAH1B2 IKZF5 OAS3 ZRANB1 LSM4 RCSD1 ZFP36L1 PPP5C CRHR1 ARHGEF7 SNX8 DACT1 NCOA4 SEC22A SLC2A1 VPS13D TMEM192 ZNF135 MCAT RGS14 KCNRG PRSS16 RBP1 UHRF1 ACOX3 HARBI1 PAPPA IL11RA RNF121 GTSF1 PTK7 SRGAP3 FZD4 ZNF415 RBM22 PODXL2 CSRNP2 TMEM33 ELOF1 TACC2 CSF2RA TBC1D8B MRRF RBPMS2 ACTR5 PRG2 NOVA2 GRIA3 MRPS18C LPAR1 MSC ZNF623 PLCD3 UXT ALDH1A3 NCF4 NDST2 CLK1 PELI3 FXYD6 MGAT5 PLD3 TRIM59 INHBB GALC PHF1 PPTC7 PMF1 DCAF4 CTTNBP2NL ISY1 GGA2 PSPN ZNF14 SSH3 EDF1 VASH1 RABGGTA GYPC CHL1 RBM4 ZSCAN2 SLC9D1 FEZ1 SACK1G GIN1 ZMYM4 MAPK7 CBX7 B4GALT4 SLC12A4 LRRC32 TYSND1 SPAG7 CNNM2 TMEM101 MCM9 TRMT11 NPR1 GSC MEN1 GPR20 ENPP1 HOXA3 CALM1 NXF1 COMP SLC7A6OS BICC1 MAP3K2 ZNF844 ORM1 VCAM1 CARD8 SERINC5 QKI KIF1B FAH AIF1 TRAK2 CMTM2 NLRC4 MAN2B1 LINGO1 TSG101 POMGNT1 ITFG1 YPEL3 ZNF345 ARMCX4 ZNF79 COX15 TCEA2 RAB20 RAB3IL1 CD74 INCENP PES1 RBL2 PLIN3 MEIS3 CPNE5 PCGF2 TLN1 ZNF746 ZNF614 TIE1 LYVE1 SHB CRYBB2 LDB2 PPP2R3A SAXO6 BAP1 ZNF559 KLHL31 PNKD GAS6 RPE TSKS ADAMTS8 HOXB3 MBD2 CCNG1 HEYL SH2D3C TBC1D23 NSUN3 MRPS18B THAP8 L3MBTL3 DNAH14 KIF17 MMAA SLC25A10 DET1 IL17RC UBR1 CAV1 CHRNE RAB11FIP4 AP1S3 DCLK3 CCNT2 TMEM121 MYCT1 WDR82 AZI2 TSPAN18 NOD1 PPARGC1A CD28 ANKRD50 PTPRM TMEM219 SLC38A12 RALGAPA2 TGM2 CCDC3 POLI WBP2 PIGA SYT15 HAUS3 FOXRED1 SETD5 IRX5 MBNL2 MEX3A ZNF514 DNMT3B RAD23B ATG16L1 BIVM ISM2 AP4B1 HIC1 PIBF1 GNG8 EFHD1 CUL5 C14orf93 CCDC152 USP36 KCNB2 TBX1 MAN2B2 ZDHHC6 WDR4 LRRN4CL RMND5B NBAS APLP1 PEX16 SIRT1 DNAJC30 DCAF12 DLX5 MUCL1 FNDC4 ZNF473 PIK3IP1 SFXN2 TSNAXIP1 ARL6IP6 TRIM27 CLN8 LY9 CUEDC1 SECISBP2L DNAJC25 HIGD1A CCDC136 TP53INP1 SCAPER LOX CASP8 SPINK7 DPP3 COMMD7 SLC16A6 GMIP SCD5 METTL14 PGLYRP1 KIF3C SUMO1 NAP1L5 APBB2 F11 NUP155 IFNAR1 GLT8D1 GSTM2 ANKZF1 LILRA5 SCG2 SOX7 SIGLEC5 RCBTB2 GTPBP2 SLC5A5 USP46 ADCK1 RNF128 REL ASTE1 OR51E1 FREM1 GCAT OAF ASPHD1 GPR4 WNT5B SLC30A9 PRKRA IL17F NKIRAS1 ARAP1 SFXN5 LRRC61 COMT GAB2 CDYL BYSL MSI2 TNFRSF8 PRMT6 LMF1 RNF8 SH3BGRL2 C2orf72 FLCN QTRT1 TEX261 TMEM45A TMEM17 MICB MAP3K4 TMC6 AMT INTS4 TFF2 LHX6 MAP7D2 CORO1A HEATR4 PRRT2 GPX3 PTCD3 REEP4 C1S CHFR ASCL2 BKGD CELSR2 FASTKD3 ELF2 ODF4 ARGLU1 COG5 PAG1 DRD2 CERK GPR183 ARCN1 NPHP4 MMP11 ZNF366 SCRN3 CSNK1D SLC22A7 CRK HSPBAP1 CCNY ASPN IGSF9B PPEF1 VKORC1 HLX HOXA2 DUSP28 GDNF AGXT WDSUB1 PRR16 C19orf25 TERT BHMT2 PLEKHO1 CNGB1 ZFYVE19 B9D1 CAB39 VSTM2A OR2H2 EHD2 PLEKHB2 LRFN5 HSDL2 PMP22 ANGEL2 GPR153 ZBTB39 ZNF441 MFHAS1 QPRT TAL2 RARG CDAN1 PROCA1 WDR13 GIMAP1 PGBD5 SRMS STOML1 OTOP2 CD248 NECAB3 ZEB2 TCN2 RNF122 SLC22A11 SREBF2 DYRK2 BCL2L10 TRAF3IP3 MBD5 SUPT6H SNTB2 ST3GAL6 NXNL2 PHKG2 FAM24B SMC5 S1PR5 SALL2 BLCAP CAPS STAG1 GPR162 AJAP1 LDLRAD3 CEPT1 FMO5 TSPAN9 HMX2 CLCN2 TCEAL2 NFXL1 POMT1 FBN1 PACS2 WDFY2 HDAC5 TSC22D2 SLC43A3 EPB41L3 KLHDC8A BCAR3 IL13RA2 DNASE1L2 FCAMR PLEKHH2 NCR3 AARSD1 SLC33A2 MNDA PEX19 SLC2A10 NEBL EIF2B5 VAMP5 FES AP1B1 FAM117A WDFY1 SOX17 PCDHB16 CCL14 TRIM3 GAB3 CD37 LDB1 MED15 TFB1M ORAI2 CAV3 ACR SLC15A4 CEP57 CARTPT CANT1 PALM3 SLC22A4 MYOM1 UBXN4 SPARCL1 USHBP1 RFC1 OLFM2 NFKBIL1 CLEC12B TOM1L2 HCLS1 IL11 PHF21A CRY2 TAF5 VGLL4 PIGM HEXA DHX32 PTX3 BFSP1 POLE GPATCH3 VAPB CD276 TRAPPC10 ZNF625 RASIP1 SLC7A10 SLC25A25 ZNF213 IFT38 YTHDC1 LCAT PKNOX1 TLK2 HCFC2 SLC19A3 HTRA2 SLC31A2 TET2 NDN DRC5 WDR48 LRP1 LDOC1 NPHP3 RPA4 LANCL1 RAB30 AEBP2 ZNF544 CDH9 HMCN1 BCL2L11 SNAI3 GIMAP2 PLVAP ERCC3 C9orf50 CLIP3 MED10 FBXO42 ZNF439 BTD RNF148 ITGA7 MDM2 PGLYRP2 HSPA12B TPRG1L SMARCA1 GRID1 KBTBD3 RGL2 KLHL5 SERPINI2 PHYHD1 RIMS3 ZNF765 SLC25A17 NR1D1 CRHBP IL17RD MSL1 SOX8 SIK2 CMTM7 GFPT2 DNASE2 HPSE2 PHF12 CHID1 WDR46 DYRK3 EPB41 NBPF3 NCBP2 AOC3 RNF13 PBX2 ATOH8 SLC61A1 ABCB4 DDX19B CHCHD3 FCRL3 UQCRB CIRBP RAB5B GJC1 ZC4H2 ELN ASB3 SLC25A46 BNC2 ACSS1 SMAD1 ENTPD7 MEF2C XYLT2 AGFG1 RASGEF1B TOLLIP RAB3A GOSR2 DNAH17 SLC41A3 PRLHR CCNT1 TREML1 ZNF805 GLP2R ZKSCAN5 SSH1 DECR2 SLC30A1 WARS2 BPHL GLIS2 CACNG7 ZNF391 GRB2 FCGR2B RNF114 GLTP MAP4K2 COPS7B MYH10 ANKRD10 MTF1 COL5A3 EBI3 ANXA9 NAGPA SRF RAPH1 ECSCR RUNX1T1 MOCS1 FMN2 JMJD7 DNAJB2 MIPEP TMEM150C CPEB4 PLAG1 CRIPT GNB5 ZMAT3 RPA1 NDRG4 ABCB10 CARD6 GOPC PRDM5 LGI4 ABI2 DCHS1 SLITRK4 MAFG PCBP4 MPPE1 SLCO2B1 A1BG GORAB ZNF83 POFUT1 PPM1M AFAP1L1 FUZ SLC7A5 ZNF281 PGBDF MXI1 CBL RABL2A FAM193A MEGF9 PLA2G12A SCAMP5 FUBP3 RUSC1 CCDC159 DUSP26 TMEM132E TUFT1 KLK5 FZR1 MS4A6A ECE1 NEK6 CALHM2 GCDH GALNT2 XKRX TIAL1 OR1E1 CALB2 MUC17 JAM3 GPR68 PRDM2 APOBEC3C LILRA4 GAS2L1 AKAP8L ZNF358 PLIN5 MED22 ZNF234 FKBP8 HDAC8 MICALL1 KCNK3 TOPBP1 CUZD1 RAB14 GPR88 LGALS9 LRRC36 PPP2R2B FMO4 PITPNM1 GPT2 SIGLEC16 ATP8A2 PHF23 EXOC6 VWA5A CLIC6 FKTN SULT4A1 ESRRA MIER3 SELL EIF5B FKBP5 LTBP3 QPCTL RNF180 TMUB2 KIRREL3 EVC2 DRG2 IFT57 BLID GABARAPL1 RABGAP1 STX7 SLC7A2 PRR15 DHRS13 PCMTD2 GCC1 DLG5 ZNF880 RBM10 MAMLD1 SETDB2 BCAS3 LATS2 WDR27 ZBTB46 EPHA1 FNBP1 CBR4 SPRY1 MCEE HEG1 LRRC23 PBRM1 PRPF38A TGFBR3 SVEP1 PNPLA6 C2orf69 PIAS3 CD22 VAX2 SLC38A9 HINT3 TTC28 TPPP3 TMEM187 MRPL2 PLA1A FHOD3 ADAM28 LHFPL2 TMCO6 SEC24B SNRNP70 KIR3DL3 TOR1A CCDC154 ZNF175 NIT1 PROX1 PAX8 MRPL38 PGP FLT1 GLI3 SIKE1 IL15RA HTR2A ARSI ANKRD40 GMPR ZBTB4 ADORA2A TMEM204 CMPK2 BTBD2 APPL2 VPS26B MYO15A HAUS6 ZDHHC18 MAP1B ATG9A PARS2 ANGPTL2 CDC14C SPATA24 PGS1 FBLN1 CCDC106 FGFR4 ZBTB37 WDR41 TP53 SPAG1 SH2D1A GEM NUP188 PCGF3 ABLIM3 SNX33 TADA2B R3HDM1 PROK2 TMC7 GEMIN5 MAP4K5 PRMT7 MAP1LC3A CLPB CDKL3 TIRAP PLXNB2 CHRM2 SEMA5B NCOA1 DIDO1 KLC1 CCR3 MADD MUSK C6orf89 KCTD11 CALCOCO1 NEIL2 IFT52 CSPG4 PHF20 FHL3 VPS54 DPP6 EXT1 TNFRSF13B MTA2 TMEM39A KDR USPL1 SBK1 ISG20L2 FSAF1 SOX4 PGC WTIP LIPT1 MED27 MTAP CYB5R5 MVD C8orf33 PDAP1 AFMID ELP4 MAPK15 CBY1 AMPD2 NUDT21 SF3B1 EML3 YLPM1 LMO3 LMO2 HAS1 ATP13A2 KCTD17 MYLK AASDH STOML2 BECN1 ATAD3C ARR3 ATG2A OTUD5 SHQ1 SMARCD2 PSTPIP2 PLEKHH3 HHEX ABCF3 AGAP1 GALNT12 VSTM1 LARP1B ZNF74 AMOTL2 EDIL3 ATP9B CNPY4 EXOC3 ZDHHC21 GPAM RSAD2 TMEM100 PLXNC1 RLIM CAMKK1 ARL5A FBXO8 RPUSD3 HDAC10 SLC39A7 ARHGAP28 AASS CFHR3 MYEF2 HYOU1 RPUSD4 ANKHD1 SH3BP5 CILP CHST2 RAB11FIP5 ARNT PDGFRL TAGLN3 CFH SH3GL3 ALKBH8 MLLT3 AMOTL1 PRMT8 PTGIS ATMIN SLC25A35 TNFRSF4 C3orf38 NFU1 RABGEF1 ARHGAP10 RHOQ PLEKHM1 GDPD3 MLYCD SLC29A4 ELMO1 TGFB1 FAM20C HSPA13 MCOLN1 THAP1 ZBTB6 ZNF738 SENP2 RANBP2 RNF44 SH3PXD2B CASP7 NICN1 SMPD1 TTC16 TM4SF18 BTBD3 N4BP1 CHSY3 SNAI1 SOX10 ZNF251 FCRL2 P2RY10 SERTAD4 HSPA1L TSPAN5 MMRN1 INTU TRAF6 FAM114A1 SYNGR1 ZNF571 ARHGAP24 MDN1 GPRASP1 STK39 DAAM2 G3BP1 UBE2Z PPP1R11 BACH1 AMOT ZNF827 TNRC6A TBC1D9 VLDLR UBAP1 SLC10A2 KIAA1671 TAL1 PIN4 C17orf100 SIRPB2 HYLS1 B4GALT7 TMEM91 PRKD1 EDEM3 SLC2A8 SERPINI1 ETV4 TRIM32 SUPV3L1 PFKFB3 RHBDF1 RAD50 TXNRD2 CCDC93 VPS37A EPS15 KDM4D NPEPPS RAB21 PLEKHF1 GGPS1 POLR1B ROM1 RNF170 PDCD6IP MLLT11 PTPN9 POLR1A TNKS2 MFAP2 RBM47 SLC7A8 ENDOG HELB EPC2 THUMPD2 BMP8A UCKL1 ZBTB10 TSLIG2 TRABD NR1H2 DDHD2 GPIHBP1 DPEP2 MCM3AP ANKRD9 RGL3 CCS GIMAP8 ACTR10 EIF2B4 EXOC1 PDHX HNF1A FBXO36 SLC43A1 YIPF5 ZNF717 ANGPTL6 WRAP53 FADS1 RAX2 C3 PER2 CLDN5 SARDH ACSL6 TCL1B ADCY6 EGFL7 PHC2 HSPG2 RXRB DSEL IARS2 TMEM108 PATZ1 CCDC144A SYNPO SLC35F1 CD2 TMEM156 SNX9 SIRT3 BMP7 GTF2H4 LRRC45 GALNT14 SLC27A1 SMAD7 CCDC50 PLEKHM3 TNFAIP2 CREBBP PLEKHO2 SLAMF6 KBTBD12 FCRL4 NDOR1 PDLIM3 UGT1A6 NFATC4 SLC45A2 TDRKH GDAP2 CHD1 CREB1 SCRG1 ARL10 FBXW4 KDM2A LCP1 ETFA NPL CASP9 AMMECR1L RSRC1 HVCN1 SPATA22 AGBL5 C9orf72 RBM6 CALY NCOR1 CD7 MTBP NRBP1 ABLIM1 CORO1B DGAT2 PPP3CB DCUN1D4 FADS3 CCDC102A RANBP3 BCKDHA TEAD3 COMMD9 MYH9 CDK2 WNT11 INTS8 SLC27A4 GABBR2 AIP ZW10 ENAH UCK1 CDKN1A ADAMTS18 PCOLCE ZGPAT CAPNS2 SPRYD3 PRDM6 NR1I2 CIC FILIP1 BCL9L SMU1 DCLRE1A SMYD3 TDRD6 USP48 ZNF608 SIK3 EHD3 RAB31 CX3CL1 FOXO1 ZNF658 EXOC8 C14orf132 AKR1C1 C1orf74 BBS12 CNTN4 CTU2 RAD54L2 PDE4D EHBP1L1 PTK6 GIMAP6 SEMA3F TCF15 ZNF341 GABPB1 CKAP2 PCMT1 ZNF581 RNF112 MED7 PRICKLE2 ZNF577 IQCF2 VPS28 C10orf95 PCDH17 KCND2 C2CD2L MPI KLHDC3 SHROOM2 ZNF862 PTGDS ETNK2 MATK TSPYL4 ZNF384 PI15 ZNF99 PEX11G RIOK2 C1GALT1 EPHB2 SLC9A8 RPRD1B ZFX CRIM1 PPM1D ST14 CLYBL PTAFR FGD1 ARRDC1 UFSP2 RBM45 ACTG2 RASL12 CDK9 SNRNP27 LMOD1 SLC25A43 NCALD SRR CHPF CYTH2 PKP4 C22orf31 PXMP2 PDK1 HMBOX1 RBMS1 LEKR1 ARHGAP26 DTNBP1 PTPN6 CYB5R3 PPP2R1B HRAS MED4 PSD4 NEU2 ATF2 METTL2A ANKRD2 SLC33A1 SIPA1 RDM1 KCNK5 NFE2 TLR8 PLRG1 SLCO1A2 FAM153A ST6GAL1 TCEAL7 SLC2A6 CYP2D6 C16orf86 F10 MITF C17orf58 PRKACA SULT1C2 RNF40 ADSL ZNF71 NLE1 P4HA3 KCNE4 FARP1 GPSM3 PRLH ABCA2 GLE1 CLEC12A ERI1 STMN3 AKAP10 ZBTB44 GSTM5 SH3GLB2 FBLN5 TCF4 MBOAT7 PRKCSH VASH2 SGCE KIF25 FAM120A HAVCR2 TMEM167B TMEM175 OMA1 DAXX THBS2 SSNA1 ZER1 DCPS ZNF696 LRRC15 KAT5 FAM13B PTGER1 NOBOX CHIC1 ST3GAL4 PDLIM2 PGAM5 ALAS2 MAN1B1 PIGH GAK SDF4 RNF145 HRH1 LATS1 AP1AR CCL8 FKBP7 ZNF2 UBAC2 INMT MBOAT2 EXOC3L2 SNN UTRN NBEA PKN3 WBP4 PRDX2 FGD5 ALOX15 FAAH ZNF563 PPAN ARHGEF17 SLC39A14 SLC22A23 TRIM5 PCDH12 TMEM115 LOXL1 ZSWIM6 PDE1C ZNF808 CXCL6 PLEKHG6 AQP12A RGMA ANO9 CCDC88C RTP1 PNPLA4 RAD1 CARD9 ATP6V1E1 RORA ZNF419 PIGL AXL CNRIP1 IL9R BRWD3 S1PR3 ESYT3 VWF ADCK5 LMBR1L PTGIR UGT8 HBP1 TMEM198 HIRIP3 PGBD4 ERAL1 PDE1B MGMT RNF220 KRAS TRPS1 TWIST2 ANTXR2 MNT ZNF425 STARD3NL BEND7 C2orf42 ONECUT1 NAIP ADAMTS2 ZNF502 ZNF208 SLC39A13 ZAP70 PTP4A3 AFAP1 PEG10 ATP6V1C2 PDE2A COL9A3 FAM110B ITGB3BP NAV1 KIF3A POPDC2 RELL2 ARMCX3 JAKMIP2 ARID5A GFOD2 PEAR1 LRCH1 CFLAR DMAP1 GPR174 IQSEC3 OVGP1 OXT SLC36A1 TNFSF11 GRAP CCDC134 DRC11 ABHD8 MRPS31 IGHMBP2 GPR62 HNF1B HSPB7 HTR1D ZBTB43 DERA MAPKAPK2 IL16 GIT2 ZNF436 CLN5 GHDC SLAIN2 PIK3R1 UBXN7 BCL11B POLR3H KIF12 ZFAND2B TOM1 RAI14 PDE1A GRK6 IGSF8 PDXP NRXN2 TMEM139 INPP5F GTPBP1 RBM41 MSX1 KATNAL1 BGN ACVR2B UBASH3A KLHDC4 SPATS2 DNM1L MDC1 SLC46A3 CAMP SMYD5 SLC25A27 NUCKS1 CHST15 PHACTR2 CCDC8 IRAK3 FGFRL1 SYNM MYO1G HLTF OSBPL5 RGS7BP B4GALNT3 ZNF212 OGFR PYCR1 APH1B B4GALT3 STX11 ELL CNTD1 RFNG CAMSAP1 CCDC138 CNP PTPN23 EML2 DGCR8 FOXC1 ARRB1 PPM1J MED31 LRFN3 CD93 ITGAM C1QL1 BHLHE22 N4BP2L1 SAMD4B GYG1 SDCBP PSMD9 MTX1 PLEKHA3 LRP5 PCIF1 SERINC3 MYH3 TANK POMZP3 CGNL1 C3orf18 THNSL1 SSR2 WDR77 CD86 ANKH TMPRSS6 PHOSPHO2 ACOX1 UBL3 FRMD3 MAFF CISD1 KLHDC10 WDR25 BASP1 FNDC3A PAICS SARM1 CRELD2 STX3 RSBN1 TUBA1C MDGA1 NCAPG EFCAB7 UGCG DAP GOLGA8A PPL MAML1 ZNF331 SLC75A1 SENP1 THNSL2 RERG DEK AP1G2 PIP5KL1 LYL1 RBM33 IGDCC4 GPR19 SHOC2 ZNF143 SNIP1 RAB32 GUF1 SPIN1 RSBN1L SOCS5 KYNU GLIS3 NDEL1 NCKIPSD MEX3B PIP LPP ZNF34 CDC42EP4 CELSR3 MED12 DOCK4 FBXO11 STOX2 NAGK ZKSCAN3 BRD9 NACAD CHST11 ARHGAP15 PLA2G4F DERL3 CPZ PEA15 EHMT2 CACNA1H ECH1 ZFPL1 KRTAP10-12 BMP1 ZC3H13 PDGFB GPNMB ALPI GGNBP2 TWF2 ZNF148 TEAD2 ZNF492 CRYGS WNT2B PCDHB5 C5orf24 SURF4 ZNF548 TSN CHML LRP12 MKRN2 TMEM163 RAB5C SLC41A2 IL6ST THOC5 TTC14 RAP2A LY6G6D OSMR RNF185 TEX10 RAB17 ADAP2 CLEC4A SP110 LRRC25 MLC1 SEMA4F LGI2 OSBPL6 FOXO4 ACADM PCGF1 PYGM DNAJC5 STAMBP NUP214 KLHL26 SCN4B RMI1 HERC1 COL15A1 WRNIP1 ZNF134 ALG9 HSF2 SLC25A42 VWA1 TLCD2 SBF2 UBTD1 NOSIP RASSF6 UXS1 TRIM25 MPEG1 LRRC58 EEF2K FBXW2 TTC3 MAST4 CDK5RAP1 DPP7 EGR2 RHOJ TMED9 KCNG1 ZNF232 ALDH4A1 LPA KLHL11 ACTN3 POGZ STK10 TCF25 ZNF687 ZFP82 PALMD NAPB FAM107A RSPO3 RBM4B EGLN2 CACNB1 CYP4V2 NKD1 CDK10 MMP25 TMEM59 NOTCH4 SCARA3 ZBTB17 ZSCAN20 ISYNA1 PRAME TNS3 TMEM63B CCL11 PRKACB DNMBP KIAA1958 SH2B2 ST6GAL2 PTP4A1 FANCA PLOD1 TMEM185A TREM1 FAM20A SYNJ1 CPNE6 OLFML1 HOXA4 MAN1A1 LSS STEAP2 ZC3H12B RASSF7 KIAA1586 GHSR NSMCE1 PPP1R14C ALX3 ETS1 GABRB2 SEZ6 CD40LG ZNF684 AZGP1 PRR5 PDPR ATXN7L3 FNDC3B SPOCK1 MINK1 RAMP3 OLFML3 MMP15 PIM1 OGFOD1 SLC17A5 NFASC PIH1D2 ZNF350 ESM1 SELE MFSD11 FGD3 SLCO2A1 CPXM1 DAG1 ESAM LAMA4 ARID1B STK24 GARNL3 LRRC40 PRR5L SCAMP2 RCN3 WHR1 SESN1 ATXN2 FKBP15 MMEL1 TAGAP CREB3 ZNF254 PDLIM1 TBK1 OR8B8 CHST6 BCL2A1 SYT11 SLC30A5 ZCCHC24 XRN2 REEP2 VPS36 HRCT1 KANK4 TLE4 DNAJB12 NR0B2 ABCC9 SCLY PANK4 JAM2 PAPOLG CRAT TBCC CIRSR LILRA2 MME VCAN ZNF606 HTRA3 EDN1 CACNA2D4 DEPDC5 BAG2 FBXO44 NLRP12 OLFML2B METTL8 DENND5A CDH13 RIBC1 SOBP SLC16A2 HSD11B1 DAGLB INTS6 FCER1A NR2E1 HINFP RERE MAP2K2 MCTP1 FLI1 EML1 CNNM3 RADIL ZFP30 FAHD1 RSU1 B3GNT9 LRPAP1 GFRA2 DHX29 TBC1D1 TUBB2A EMCN CLEC14A PIGX GALM APBB1 PIGS JAKMIP3 FBXO38 DST ZNF589 IPO5 HMGXB4 GRIN2C FARP2 ESPN SETX FOXN3 EXOC7 RALGDS SLC2A3 CX3CR1 HIRA NLGN4Y NOD2 DENND2C ROBO4 SS18 GRM1 KRT74 S1PR1 ELAVL4 CYP20A1 ZFP14 PPARD ARHGAP21 CYP39A1 ITIH5 BPGM UBE2G1 DAPK3 TBCK GOSR1 TMEM119 CDC42BPG FRAT1 CRISP2 ORMDL1 WDR86 SLC2A11 KCTD18 PBX3 SELPLG TMC8 ZNF133 KHDRBS3 EDEM2 CHST1 TBL1Y PPIE ATXN7 CCNDBP1 DLAT ABCA6 WNT9B SCD RAPGEF5 THRA AP3D1 ASH2L CCDC110 RBM7 PSMD5 AMBRA1 DHDDS CATSPER1 SERP2 KCTD20 PEX11B SLC38A7 DHRS3 PRKCH UBXN11 IP6K2 ARMC9 CD84 PLEKHA5 ZNF335 ANKRD13C ZNF662 ZNF692 RHOF GAPVD1 CAMK4 FLYWCH1 ENKUR CHTF8 PRDM10 SMARCD3 NMUR1 UBE2J2 EXOSC6 ABHD4 KRABD3 INPPL1 NLGN4X LTV1 SLC23A2 MYOM3 CNOT3 CTDSP1 TOPORS SKAP2 ANAPC13 TMEM9 UBN2 ZSCAN18 DYNC1I1 ALS2 TMEM38B ZNF230 KCNJ10 KPNA5 ZNF296 PDSS2 RBM14 IL7 ZCCHC4 ZNF347 PBX1 DDX17 LUC7L3 MSL3 CCDC117 PHLPP1 BCL6B UAP1L1 ZNF620 VASN MAFK CCHCR1 NISCH KCNK1 SPATA2 NUDT10 EIF2AK4 GLIPR2 ACTR1B PITPNA DGCR2 LZTS1 NPM3 IL17RE NBPF1 TSNARE1 PARD6B PIWIL2 NNAT LPAR6 KRT15 RPP40 PLEKHM2 PLIN4 CYP7B1 SIGLEC10 CDC23 MARCO HK1 COL13A1 DENND2A HABP4 NPTX2 CRTAP MMP2 PRF1 SLC34A1 GMPPA SNRPE MUSTN1 RAB6B CABP4 FERMT3 NAALADL1 IWS1 CCNG2 CIMIP5 NT5DC4 WDR5B MCAM GPR84 MAP3K7 DHX16 EZH1 FLVCR1 ZNF121 SH3BP1 TUBGCP6 ZNF627 ANKMY1 SLC1A4 KLF12 PRKAB1 G6PD CIITA LYSMD3 TBC1D25 WDR5 STARD8
Column: 41598_2025_94337_MOESM2_ESM.xlsx-Supplementary_Data1-pair2

Paper: PMC11929819
